Paper: PMC2430197 (part 1 of 3)
Gene lists read by software from the paper's tables and supplementary files (Rummagene). Names were converted to human gene symbols, whatever the organism studied; row order is not kept.

Column: 1471-2172-9-24.nxml--Gene_Symbol
Caption: genes. Similarly, the top ten genes expressed in response to heat shock stress (Table **10**)  Top 10 genes (based on fold change versus control cells) expressed in response to heat shock stressHSPA6HSPA1BIER5COL1A1HSPA1AP4HA2BAG3DNAJB4DUSP1JUN
Genes (10): BAG3, COL1A1, DNAJB4, DUSP1, HSPA1A, HSPA1B, HSPA6, IER5, JUN, P4HA2

Column: 1471-2172-9-24-S8.xls-184_upregulated-Common
Caption: As previously described (Figure 1), there were 1**8**  Additional file 8genes common to both lps and heat shock.xls, list of genes commonly regulated in THP1 cells treated with either LPS or heat shock  Click here for file
Genes (121): ABTB2, ACSL1, ACVR2A, ADM, ADORA2A, ARHGAP24, ATP2C1, ATP9A, BCL2A1, BTG1, BTG3, C1orf56, CAMTA1, CASP4, CASP7, CCL20, CCL3, CCL4, CEP120, CLIC2, CNPY2, CPEB4, CSNK2A2, CSRP2, CXCL6, CXCL8, CYLD, DCP1A, DDX3Y, DIXDC1, DNAJA4, DNAJB4, DPYS, DUSP4, DUSP8, EIF5, ERO1B, FOXO1, GBP2, GBP5, GFPT2, HECA, IER5, IL10RA, IL1B, IRAK2, ITGB8, JAG1, JUN, KANK1, KCNG1, KDM1A, LPL, MAFB, MAML2, MAP3K8, MARK3, MCOLN3, ME1, MGAT5, MIB1, MTF1, MTHFS, MXD1, NFAT5, NFKBID, NFKBIZ, NPTX2, NXF1, OLIG2, PCDH11Y, PDE4DIP, PELI1, PGAP1, PHLDA1, PHLDA2, PKIG, PLA2G4C, PLAUR, PLK3, PRKD3, PXDC1, QKI, QPCT, RAB3IP, RASGRP1, RBM24, REEP5, RELB, RHOQ, RIPK2, RIT1, RND3, RPS2, RRAD, S100A10, SAMD8, SAT1, SEMA6D, SGK1, SKIL, SLAMF8, SLC5A3, SMAD7, SOCS3, SQSTM1, SRC, SRXN1, TGFA, THBS1, TICAM1, TICAM2, TNFAIP3, TNFAIP6, TNFRSF10D, ULBP2, WTAP, YRDC, ZC3H12A, ZCCHC2, ZNF697

Column: 1471-2172-9-24-S8.xls-184_upregulated-Gene_Symbol
Genes (120): ABTB2, ACSL1, ACVR2A, ADM, ADORA2A, ARHGAP24, ATP2C1, ATP9A, BCL2A1, BTG1, BTG3, C1orf56, CAMTA1, CASP4, CASP7, CCL20, CCL4, CEP120, CLIC2, CNPY2, CPEB4, CSNK2A2, CSRP2, CXCL6, CXCL8, CYLD, DCP1A, DDX3Y, DIXDC1, DNAJA4, DNAJB4, DPYS, DUSP4, DUSP8, EIF5, ERO1B, FOXO1, GBP2, GBP5, GFPT2, HECA, IER5, IL10RA, IL1B, IRAK2, ITGB8, JAG1, JUN, KANK1, KCNG1, KDM1A, LPL, MAFB, MAML2, MAP3K8, MARK3, MCOLN3, ME1, MGAT5, MIB1, MTF1, MTHFS, MXD1, NFAT5, NFKBID, NFKBIZ, NPTX2, NXF1, OLIG2, PCDH11Y, PDE4DIP, PELI1, PGAP1, PHLDA1, PHLDA2, PKIG, PLA2G4C, PLAUR, PLK3, PRKD3, PXDC1, QKI, QPCT, RAB3IP, RASGRP1, RBM24, REEP5, RELB, RHOQ, RIPK2, RIT1, RND3, RPS2, RRAD, S100A10, SAMD8, SAT1, SEMA6D, SGK1, SKIL, SLAMF8, SLC5A3, SMAD7, SOCS3, SQSTM1, SRC, SRXN1, TGFA, THBS1, TICAM1, TICAM2, TNFAIP3, TNFAIP6, TNFRSF10D, ULBP2, WTAP, YRDC, ZC3H12A, ZCCHC2, ZNF697

Column: 1471-2172-9-24-S8.xls-430_downregulated-Common
Genes (276): AAK1, ABCC10, ACOT2, ADCY9, ADRB2, AFF1, AFF3, AGPAT5, AK2, AKAP1, AKAP13, AKAP7, AKTIP, ALKBH2, ANAPC5, ANKLE1, ANKRD44, ANKRD45, ANKRD55, APPL1, ARHGAP25, ARHGEF10, ARL17A, ARMCX5, ATG10, ATXN1, BAHCC1, BBS10, BCKDHB, BCL2, BMP8B, BOLA1, BRI3BP, C1GALT1C1, CACNA2D3, CAD, CAMSAP2, CARNMT1, CASD1, CBFA2T3, CBX7, CD300LF, CDC50A, CDIN1, CELF2, CHST12, CIRBP, CITED2, CITED4, CLTCL1, CNTRL, CORO2A, CTBP2, CUTC, CX3CR1, CXCR2, CYBC1, DCAF8, DDHD2, DENND10, DEXI, DGCR2, DGKG, DHRS9, DNAAF5, DZIP1L, EEF2K, EMG1, ENDOD1, ENG, EPHB1, ERLIN1, ERLIN2, EXTL2, FAABTP, FAM163A, FAM78A, FANCF, FBXL4, FOSL2, FOXK1, FOXN3, FOXP1, FRAT1, FRAT2, FUCA1, FUT4, FUT8, GALC, GEMIN5, GFI1, GIMAP2, GIMAP6, GLT8D1, GNB5, GPR63, GSE1, GYG2, HACL2, HDAC4, HDHD3, HEMK2, HENMT1, HK2, HP, HPDL, IFFO1, IMP3, INPP5A, IRF2BP2, IRF5, ISCA2, ITGA4, ITPR1, IVD, JCAD, JMJD4, KCNMB1, KCNN2, KIAA1958, KRTAP4-7, LAIR1, LDLRAP1, LIPT1, LMBR1, LMO2, LNPEP, LRRC34, LTB4R, MAN1C1, MAP3K6, MBNL1, MED11, MEF2D, MLXIP, MMACHC, MRPS25, MRTFA, MTERF2, MTM1, MTR, MVB12B, MYB, MYC, NARS2, NCALD, NFATC1, NFE2, NFE2L2, NIF3L1, NLRC3, NLRC5, NREP, NUDT6, NUP210, NXPE3, ORAI3, OSBPL1A, OSGEPL1, OTULINL, OXCT2, OXNAD1, P2RY2, P2RY8, PALM2AKAP2, PATZ1, PCDHB6, PCIF1, PCYOX1, PCYOX1L, PDE3B, PDE4DIP, PDF, PEX11B, PFAS, PGPEP1, PHACTR3, PHLPP1, PIGM, PIGU, PLD1, POLI, POLR1B, PON2, PRKX, PSD4, PTGR3, PTPRN2, PYCR3, QTGAL, RAD17, RCL1, RET, RIPK3, RNASEH2B, RNF26, RPP25, RUNX2, RXFP1, SAC3D1, SAMD13, SCAMP4, SCFD2, SCOC, SDK1, SELPLG, SEPHS1, SERPINB2, SIRPB1, SLC19A1, SLC1A5, SLC22A16, SLC25A37, SLC26A2, SLC27A3, SLC2A9, SLC35E2B, SLC35G2, SLC39A10, SLC45A4, SLC66A1, SLC8A1, SLITRK5, SPECC1, SPTLC2, SSBP4, ST3GAL3, STEAP3, SUSD3, TASL, TBC1D14, TBC1D5, TBL1XR1, TEC, TESMIN, TFB1M, TGM4, TIMM8A, TLR2, TM7SF3, TMEM121B, TMEM131L, TMEM187, TNS3, TRHDE, TRIM14, TRIM45, TSEN2, TTC7A, UBL4A, URGCP, USP31, VANGL1, VLDLR, WDFY2, WDR91, WIPF1, XYLT2, ZBTB44, ZBTB47, ZFP36L2, ZHX3, ZNF114, ZNF285, ZNF296, ZNF438, ZNF521, ZNF57, ZNF639, ZNF652, ZNF658, ZNF662, ZNF692, ZNF74, ZNRF2, ZRANB3

Column: 1471-2172-9-24-S8.xls-430_downregulated-Gene_Symbol
Genes (271): AAK1, ABCC10, ADCY9, ADRB2, AFF1, AFF3, AGPAT5, AK2, AKAP1, AKAP13, AKAP7, AKTIP, ALKBH2, ANAPC5, ANKLE1, ANKRD44, ANKRD45, ANKRD55, APPL1, ARHGAP25, ARHGEF10, ARL17A, ARMCX5, ATG10, ATXN1, BAHCC1, BBS10, BCKDHB, BCL2, BMP8B, BOLA1, BRI3BP, C1GALT1C1, CACNA2D3, CAMSAP2, CARNMT1, CASD1, CBFA2T3, CBX7, CD300LF, CDC50A, CDIN1, CELF2, CHST12, CIRBP, CITED2, CITED4, CLTCL1, CNTRL, CORO2A, CUTC, CX3CR1, CXCR2, CYBC1, DCAF8, DDHD2, DENND10, DEXI, DGCR2, DGKG, DHRS9, DNAAF5, DZIP1L, EEF2K, EMG1, ENDOD1, ENG, EPHB1, ERLIN1, ERLIN2, EXTL2, FAABTP, FAM163A, FAM78A, FANCF, FBXL4, FOSL2, FOXK1, FOXN3, FOXP1, FRAT1, FRAT2, FUCA1, FUT4, FUT8, GALC, GEMIN5, GFI1, GIMAP2, GIMAP6, GLT8D1, GNB5, GPR63, GSE1, GYG2, HACL2, HDAC4, HDHD3, HEMK2, HENMT1, HK2, HP, HPDL, IFFO1, IMP3, INPP5A, IRF2BP2, IRF5, ISCA2, ITGA4, ITPR1, IVD, JCAD, JMJD4, KCNMB1, KCNN2, KIAA1958, KRTAP4-7, LAIR1, LDLRAP1, LIPT1, LMBR1, LMO2, LNPEP, LRRC34, LTB4R, MAN1C1, MAP3K6, MBNL1, MED11, MEF2D, MLXIP, MMACHC, MRPS25, MRTFA, MTERF2, MTM1, MTR, MVB12B, MYB, MYC, NARS2, NCALD, NFATC1, NFE2, NFE2L2, NIF3L1, NLRC3, NLRC5, NREP, NUDT6, NUP210, NXPE3, ORAI3, OSBPL1A, OSGEPL1, OTULINL, OXCT2, OXNAD1, P2RY2, P2RY8, PATZ1, PCDHB6, PCIF1, PCYOX1, PCYOX1L, PDE3B, PDE4DIP, PEX11B, PFAS, PGPEP1, PHACTR3, PHLPP1, PIGM, PIGU, PLD1, POLI, POLR1B, PON2, PRKX, PSD4, PTGR3, PTPRN2, PYCR3, QTGAL, RAD17, RCL1, RET, RIPK3, RNASEH2B, RNF26, RPP25, RUNX2, RXFP1, SAC3D1, SAMD13, SCAMP4, SCFD2, SCOC, SDK1, SELPLG, SEPHS1, SERPINB2, SIRPB1, SLC19A1, SLC1A5, SLC22A16, SLC25A37, SLC26A2, SLC27A3, SLC2A9, SLC35E2B, SLC35G2, SLC39A10, SLC45A4, SLC66A1, SLC8A1, SLITRK5, SPECC1, SPTLC2, SSBP4, ST3GAL3, STEAP3, SUSD3, TASL, TBC1D14, TBC1D5, TBL1XR1, TEC, TESMIN, TFB1M, TGM4, TIMM8A, TLR2, TM7SF3, TMEM121B, TMEM131L, TMEM187, TNS3, TRHDE, TRIM14, TRIM45, TSEN2, TTC7A, UBL4A, URGCP, USP31, VANGL1, VLDLR, WDFY2, WDR91, WIPF1, XYLT2, ZBTB44, ZBTB47, ZFP36L2, ZHX3, ZNF114, ZNF285, ZNF296, ZNF438, ZNF521, ZNF57, ZNF639, ZNF652, ZNF658, ZNF662, ZNF692, ZNF74, ZNRF2, ZRANB3

Column: 1471-2172-9-24-S1.xls-1345_upregulated-Common_Name
Caption: filtering strategy described in the Methods section, there were 3,968 gene differentially expressed in THP-**1**  Additional file 13968 genes regulate in lps treated thp1 cells.xls, list of genes regulated in response to LPS alone  Click here for file
Genes (757): ABCC1, ABCC3, ABHD13, ABTB2, ACSL1, ACVR2A, ADAMDEC1, ADD3, ADGRE2, ADM, ADORA2A, ADPRH, AFDN, AFF4, AHDC1, AHR, ALCAM, ALDH1A1, ANKLE2, ANOS1, ANXA2, AQP1, ARAP2, ARHGAP20, ARHGAP24, ARHGAP31, ARRB1, ARRDC4, ASAP1, ASH1L, ATF6, ATG7, ATP11B, ATP11C, ATP1B1, ATP2B1, ATP2C1, ATP9A, B4GALT1, BAIAP2, BAIAP2L1, BATF, BCAR3, BCL2A1, BCL2L1, BCL3, BCL6, BCL9L, BID, BIRC3, BMP2K, BRPF3, BTG1, BTG2, BTG3, BZW1, C1orf122, C1orf21, C1orf56, C21orf91, C6orf58, CALCRL, CAMTA1, CARD19, CASP4, CASP7, CCDC57, CCDC88A, CCL2, CCL20, CCL22, CCL3, CCL4, CCL5, CCL8, CCM2L, CCN2, CCNI, CCNL1, CCRL2, CD276, CD36, CD38, CD40, CD44, CD58, CD59, CD70, CD80, CD82, CD83, CDC42SE2, CDK17, CEMIP2, CEP120, CFAP410, CFH, CFLAR, CGN, CHD4, CHI3L1, CHST11, CHST2, CHST7, CKB, CLDND1, CLEC2D, CLIC2, CLIC4, CLIC5, CLIC6, CLIP2, CLIP4, CMTM3, CNN3, CNPY2, COA1, COL24A1, COL4A2, COL5A2, COL6A1, COL7A1, COXFA4L3, CPD, CPEB2, CPEB4, CPM, CRACD, CREM, CRIM1, CSNK1G3, CSNK2A2, CSRNP1, CSRP2, CTSC, CUX1, CXCL1, CXCL10, CXCL12, CXCL14, CXCL2, CXCL6, CXCL8, CXXC5, CYB561A3, CYCS, CYLD, CYP1B1, CYP27B1, CYP7B1, CYTIP, DAPP1, DCANP1, DCP1A, DDX3X, DDX3Y, DENND5A, DIXDC1, DLGAP4, DMXL2, DNAAF1, DNAI3, DNAJA4, DNAJB4, DNAJB6, DOT1L, DPYS, DRAM1, DSE, DUSP2, DUSP4, DUSP6, DUSP8, DVL3, EBF1, EBI3, ECE1, EFHD2, EHD1, EIF1B, EIF2AK2, EIF5, ELAVL2, ELL2, ELOA, ELOVL7, EMILIN2, EMP2, ENPP4, EPSTI1, ERO1B, ETV6, EVL, EXT1, EYA3, F13B, F8A1, FABP5, FADS3, FAM110B, FAM222A, FBRS, FBXO30, FBXW11, FCAR, FDCSP, FERMT2, FERMT3, FEZ1, FGF2, FGL2, FGR, FKBP5, FLRT2, FLT1, FLVCR2, FMNL1, FMNL3, FNDC3B, FOS, FOXO1, FSCN1, FSD1L, FTH1, FXYD6, FYN, G0S2, GAS7, GBP2, GBP5, GCH1, GCLM, GFPT2, GJC1, GNG4, GPD2, GPR132, GPR137B, GPR153, GPR157, GPR158, GPR183, GPR84, GPR88, GPSM1, GRAMD1A, GRINA, GRIPAP1, HCCS, HCK, HECA, HECTD2, HELZ, HELZ2, HERC1, HEXIM1, HGD, HIF1A, HINT1, HIP1, HIPK2, HIVEP1, HIVEP2, HIVEP3, HNRNPD, HNRNPLL, HOMER1, HRH1, HS3ST3B1, ICAM1, ICOSLG, ID2, IER3, IER5, IFI44, IFI44L, IFIH1, IFIT1, IFIT3, IFNGR2, IGDCC4, IGFBP3, IKBKE, IKZF1, IL10RA, IL12B, IL15RA, IL18R1, IL18RAP, IL1B, IL23A, IL27RA, IL2RG, IL32, IL4I1, IL4R, IL6ST, IL7R, INPP1, IRAK2, IRF7, IRF9, ISG15, ISOC1, ITCH, ITGB1, ITGB8, ITSN1, JADE2, JAG1, JAM2, JDP2, JPH1, JUN, JUNB, JUND, KANK1, KCNG1, KCNJ2, KCNK5, KCNN4, KCNQ3, KCTD20, KDM1A, KDM6B, KIAA0232, KIF13B, KITLG, KLF10, KLHL5, KPNA1, KREMEN1, KYNU, LACC1, LACTB, LAMC1, LAMP3, LARP1B, LCOR, LFNG, LHX2, LIMS2, LITAF, LPL, LPXN, LRFN5, LRG1, LRP12, LRRC4C, LRRFIP2, LSS, LTA, LUZP1, LYN, LYRM4, MAFB, MAFF, MALT1, MAML2, MAMLD1, MAN1A1, MAN1A2, MAP2K3, MAP3K5, MAP3K8, MAP4K4, MARCKS, MARCKSL1, MARK3, MB21D2, MCL1, MCOLN2, MCOLN3, MCTP1, MDFIC, MDM2, ME1, MED13, MED25, MELTF, MET, METTL1, METTL21A, MFSD2A, MGAT5, MGLL, MIB1, MICALL1, MIER3, MINDY3, MLLT10, MLLT6, MMP1, MMP9, MOB3C, MRAS, MS4A14, MS4A7, MSANTD3, MSC, MT1H, MT1M, MT1X, MT2A, MTF1, MTF2, MTHFD2, MTHFS, MX1, MX2, MXD1, MYO10, MYO1B, NAB1, NAB2, NABP1, NAMPT, NANOS1, NCK2, NCOA7, NFAT5, NFE2L2, NFE2L3, NFKB1, NFKB2, NFKBIA, NFKBID, NFKBIE, NFKBIZ, NFYA, NIBAN1, NIBAN2, NINJ1, NLGN4Y, NME7, NOL4L, NPAS2, NPTN, NPTX1, NPTX2, NQO1, NR4A3, NR5A2, NRCAM, NRIP1, NRIP3, NRP2, NTN1, NXF1, OAS2, OAS3, OASL, OGFRL1, OLIG1, OLIG2, OLR1, OPTN, ORAI1, OSGIN1, OSGIN2, P2RX4, PALLD, PAQR8, PARM1, PARP14, PARP9, PCDH11Y, PCGF5, PDE4B, PDE4DIP, PDE8A, PDGFA, PDGFRL, PDLIM4, PDLIM7, PDS5A, PEA15, PELI1, PGAP1, PGBD5, PHACTR2, PHF13, PHLDA1, PHLDA2, PHLDB1, PHLPP2, PI4K2B, PIEZO2, PIK3AP1, PIK3R5, PIM2, PIM3, PIP5K1A, PITPNA, PKIG, PKM, PLA2G4C, PLA2G7, PLAU, PLAUR, PLEK, PLEKHO1, PLEKHO2, PLK3, PLPP1, PLSCR1, PNKD, PNPLA1, POLR2J2, POPDC3, POU2F2, PPIF, PPP1R17, PPP2R3A, PRDM1, PRDX6, PRKAG2, PRKCE, PRKD3, PRPF40B, PRR16, PSD3, PSTPIP2, PTGIR, PTGS2, PTPN1, PTPRE, PTPRK, PTX3, PURB, PXDC1, QKI, QPCT, RAB27B, RAB38, RAB3IP, RAB7B, RAB8B, RAP1A, RAP2C, RAPGEF1, RAPH1, RASA4, RASGRP1, RASL10A, RASSF2, RASSF4, RASSF8, RBM17, RBM24, RC3H2, RCAN1, RCAN2, RCN1, RDH10, REC8, REEP5, REL, RELB, RESF1, RFFL, RFTN1, RGL1, RGPD4, RHOQ, RIGI, RIPK2, RIT1, RND3, RNF144B, RNF19B, ROBO1, RPS2, RRAD, RSPO3, S100A10, S100A12, S1PR3, SAMD8, SAMD9L, SAMSN1, SAT1, SCN1B, SCP2, SCYL2, SDC4, SDCBP, SEC14L1, SEC24A, SEMA6D, SENP5, SERPINB9, SERPINE2, SERTAD1, SF3A2, SGK1, SGPP2, SGTB, SH2B3, SH3TC1, SHISAL1, SHROOM1, SIPA1L1, SIRPA, SIX5, SKIL, SLAMF7, SLAMF8, SLC11A2, SLC16A3, SLC1A2, SLC25A27, SLC25A29, SLC26A6, SLC2A6, SLC30A1, SLC39A8, SLC41A2, SLC43A2, SLC4A5, SLC5A3, SLC6A6, SLC7A11, SLCO3A1, SMAD7, SMN1, SMOX, SMS, SNN, SNX11, SOCS3, SOD2, SP3, SPAG9, SPHK1, SPI1, SPRED2, SPSB1, SPTA1, SQSTM1, SRC, SRGAP1, SRSF12, SRXN1, SSH1, ST3GAL2, ST6GAL1, STAG1, STARD10, STAT1, STAT4, STAT5A, STATH, STK17A, STX11, STX3, SUSD6, SYNJ1, TAB2, TANK, TAPBP, TBC1D2B, TEAD1, TESK2, TFAP2A, TFE3, TFEB, TFPI2, TGFA, TGFBR3, THBD, THBS1, THEMIS2, TICAM1, TICAM2, TIMMDC1, TJP2, TLCD3A, TMEFF1, TMEM106A, TMEM138, TMEM200A, TMEM217, TMTC3, TNF, TNFAIP2, TNFAIP3, TNFAIP6, TNFAIP8, TNFRSF10D, TNFRSF12A, TNFRSF18, TNFRSF9, TNIP1, TNIP2, TNIP3, TOP1, TP53BP2, TP53I11, TP53INP2, TPST1, TRAF1, TRAF3, TREML1, TRIM16, TRIM36, TRIP10, TRPA1, TSLP, TSPOAP1, TTL, TTLL4, TUBB2A, TWF1, TWSG1, TXNRD1, UAP1, UBA3, UBE2E2, UGCG, ULBP2, UNKL, UPB1, USP12, USP13, USP32, UST, UXS1, VAPA, VCAM1, VEGFD, VMP1, VSNL1, WDR62, WTAP, WWC3, XRCC5, YRDC, ZBTB10, ZBTB46, ZBTB7A, ZC3H12A, ZC3H12C, ZCCHC2, ZCCHC24, ZFAND3, ZFYVE16, ZMIZ1, ZNF140, ZNF33A, ZNF366, ZNF407, ZNF609, ZNF638, ZNF697, ZNFX1, ZP3

Column: 1471-2172-9-24-S1.xls-1345_upregulated-Gene_Symbol
Genes (738): ABCC1, ABCC3, ABHD13, ABTB2, ACSL1, ACVR2A, ADAMDEC1, ADGRE2, ADM, ADORA2A, ADPRH, AFDN, AFF4, AHDC1, AHR, ALCAM, ALDH1A1, ANKLE2, ANOS1, ANXA2, AQP1, ARAP2, ARHGAP20, ARHGAP24, ARHGAP31, ARRB1, ARRDC4, ASAP1, ASH1L, ATF6, ATG7, ATP11B, ATP11C, ATP1B1, ATP2B1, ATP2C1, ATP9A, B4GALT1, BAIAP2, BAIAP2L1, BATF, BCAR3, BCL2A1, BCL2L1, BCL3, BCL6, BCL9L, BID, BIRC3, BMP2K, BRPF3, BTG1, BTG2, BTG3, C1orf122, C1orf21, C1orf56, C21orf91, C6orf58, CALCRL, CAMTA1, CARD19, CASP4, CASP7, CCDC57, CCDC88A, CCL2, CCL20, CCL22, CCL4, CCL5, CCL8, CCM2L, CCN2, CCNI, CCNL1, CD276, CD36, CD38, CD40, CD44, CD58, CD59, CD70, CD80, CD82, CD83, CDC42SE2, CDK17, CEMIP2, CEP120, CFAP410, CFLAR, CGN, CHD4, CHI3L1, CHST11, CHST2, CHST7, CKB, CLDND1, CLEC2D, CLIC2, CLIC4, CLIC6, CLIP2, CLIP4, CMTM3, CNN3, CNPY2, COA1, COL24A1, COL4A2, COL5A2, COL6A1, COL7A1, COXFA4L3, CPD, CPEB2, CPEB4, CPM, CRACD, CREM, CRIM1, CSNK1G3, CSNK2A2, CSRNP1, CSRP2, CTSC, CUX1, CXCL1, CXCL10, CXCL12, CXCL14, CXCL2, CXCL6, CXCL8, CXXC5, CYB561A3, CYCS, CYLD, CYP1B1, CYP27B1, CYP7B1, CYTIP, DAPP1, DCANP1, DCP1A, DDX3X, DDX3Y, DENND5A, DIXDC1, DLGAP4, DMXL2, DNAAF1, DNAI3, DNAJA4, DNAJB4, DNAJB6, DOT1L, DPYS, DRAM1, DSE, DUSP2, DUSP4, DUSP6, DUSP8, DVL3, EBF1, EBI3, ECE1, EFHD2, EHD1, EIF1B, EIF2AK2, EIF5, ELAVL2, ELL2, ELOA, ELOVL7, EMILIN2, EMP2, ENPP4, EPSTI1, ERO1B, ETV6, EVL, EXT1, EYA3, F8A1, FADS3, FAM110B, FAM222A, FBRS, FBXO30, FBXW11, FCAR, FDCSP, FERMT2, FERMT3, FEZ1, FGF2, FGL2, FGR, FKBP5, FLRT2, FLT1, FLVCR2, FMNL1, FMNL3, FNDC3B, FOS, FOXO1, FSCN1, FSD1L, FTH1, FXYD6, FYN, G0S2, GAS7, GBP2, GBP5, GCH1, GCLM, GFPT2, GJC1, GNG4, GPD2, GPR132, GPR137B, GPR153, GPR157, GPR158, GPR183, GPR84, GPR88, GPSM1, GRAMD1A, GRINA, GRIPAP1, HCCS, HCK, HECA, HECTD2, HELZ2, HERC1, HEXIM1, HIF1A, HINT1, HIP1, HIPK2, HIVEP1, HIVEP2, HIVEP3, HNRNPD, HNRNPLL, HOMER1, HRH1, HS3ST3B1, ICAM1, ICOSLG, ID2, IER3, IER5, IFI44, IFI44L, IFIH1, IFIT1, IFIT3, IFNGR2, IGDCC4, IGFBP3, IKBKE, IKZF1, IL10RA, IL12B, IL15RA, IL18R1, IL18RAP, IL1B, IL23A, IL27RA, IL2RG, IL32, IL4I1, IL4R, IL6ST, IL7R, INPP1, IRAK2, IRF7, IRF9, ISG15, ISOC1, ITCH, ITGB1, ITGB8, ITSN1, JADE2, JAG1, JAM2, JDP2, JPH1, JUN, JUNB, JUND, KANK1, KCNG1, KCNJ2, KCNK5, KCNN4, KCNQ3, KCTD20, KDM1A, KDM6B, KIAA0232, KIF13B, KITLG, KLF10, KLHL5, KPNA1, KYNU, LACC1, LACTB, LAMC1, LAMP3, LARP1B, LCOR, LFNG, LHX2, LIMS2, LITAF, LPL, LPXN, LRFN5, LRG1, LRP12, LRRC4C, LRRFIP2, LSS, LTA, LUZP1, LYN, LYRM4, MAFB, MAFF, MALT1, MAML2, MAMLD1, MAN1A1, MAN1A2, MAP3K5, MAP3K8, MAP4K4, MARCKS, MARCKSL1, MARK3, MB21D2, MCL1, MCOLN2, MCOLN3, MCTP1, MDFIC, MDM2, ME1, MED13, MELTF, MET, METTL1, METTL21A, MFSD2A, MGAT5, MGLL, MIB1, MICALL1, MIER3, MINDY3, MLLT10, MLLT6, MMP1, MMP9, MOB3C, MRAS, MS4A14, MS4A7, MSANTD3, MSC, MT1H, MT1M, MT1X, MT2A, MTF1, MTF2, MTHFD2, MTHFS, MX1, MX2, MXD1, MYO10, MYO1B, NAB1, NAB2, NABP1, NAMPT, NANOS1, NCK2, NCOA7, NFAT5, NFE2L2, NFE2L3, NFKB1, NFKB2, NFKBIA, NFKBID, NFKBIE, NFKBIZ, NFYA, NIBAN1, NIBAN2, NINJ1, NLGN4Y, NME7, NOL4L, NPAS2, NPTN, NPTX1, NPTX2, NQO1, NR4A3, NR5A2, NRCAM, NRIP1, NRIP3, NRP2, NTN1, NXF1, OAS2, OAS3, OASL, OGFRL1, OLIG1, OLIG2, OLR1, OPTN, ORAI1, OSGIN1, OSGIN2, P2RX4, PALLD, PAQR8, PARM1, PARP14, PARP9, PCDH11Y, PCGF5, PDE4B, PDE4DIP, PDE8A, PDGFA, PDGFRL, PDLIM4, PDLIM7, PDS5A, PEA15, PELI1, PGAP1, PGBD5, PHACTR2, PHF13, PHLDA1, PHLDA2, PHLDB1, PHLPP2, PI4K2B, PIEZO2, PIK3AP1, PIK3R5, PIM2, PIM3, PIP5K1A, PITPNA, PKIG, PKM, PLA2G4C, PLA2G7, PLAU, PLAUR, PLEK, PLEKHO1, PLEKHO2, PLK3, PLPP1, PLSCR1, PNKD, PNPLA1, POLR2J2, POPDC3, POU2F2, PPIF, PPP1R17, PPP2R3A, PRDM1, PRDX6, PRKAG2, PRKCE, PRKD3, PRPF40B, PRR16, PSD3, PSTPIP2, PTGIR, PTGS2, PTPN1, PTPRE, PTPRK, PTX3, PURB, PXDC1, QKI, QPCT, RAB27B, RAB38, RAB3IP, RAB7B, RAB8B, RAP1A, RAP2C, RAPGEF1, RAPH1, RASGRP1, RASL10A, RASSF2, RASSF4, RASSF8, RBM17, RBM24, RC3H2, RCAN1, RCAN2, RCN1, RDH10, REC8, REEP5, REL, RELB, RESF1, RFFL, RFTN1, RGL1, RHOQ, RIGI, RIPK2, RIT1, RND3, RNF144B, RNF19B, ROBO1, RPS2, RRAD, RSPO3, S100A10, S100A12, S1PR3, SAMD8, SAMD9L, SAMSN1, SAT1, SCN1B, SCP2, SCYL2, SDC4, SDCBP, SEC14L1, SEC24A, SEMA6D, SENP5, SERPINB9, SERPINE2, SERTAD1, SF3A2, SGK1, SGPP2, SGTB, SH2B3, SH3TC1, SHISAL1, SHROOM1, SIPA1L1, SIRPA, SIX5, SKIL, SLAMF7, SLAMF8, SLC11A2, SLC16A3, SLC1A2, SLC25A27, SLC25A29, SLC26A6, SLC2A6, SLC30A1, SLC39A8, SLC41A2, SLC43A2, SLC4A5, SLC5A3, SLC6A6, SLC7A11, SLCO3A1, SMAD7, SMN1, SMOX, SMS, SNN, SNX11, SOCS3, SOD2, SP3, SPAG9, SPHK1, SPI1, SPRED2, SPSB1, SPTA1, SQSTM1, SRC, SRGAP1, SRSF12, SRXN1, SSH1, ST3GAL2, ST6GAL1, STAG1, STARD10, STAT1, STAT4, STAT5A, STATH, STK17A, STX11, STX3, SUSD6, SYNJ1, TAB2, TANK, TAPBP, TBC1D2B, TEAD1, TESK2, TFAP2A, TFE3, TFEB, TFPI2, TGFA, TGFBR3, THBD, THBS1, THEMIS2, TICAM1, TICAM2, TIMMDC1, TJP2, TLCD3A, TMEFF1, TMEM138, TMEM200A, TMEM217, TMTC3, TNF, TNFAIP2, TNFAIP3, TNFAIP6, TNFAIP8, TNFRSF10D, TNFRSF12A, TNFRSF18, TNFRSF9, TNIP1, TNIP2, TNIP3, TOP1, TP53BP2, TP53I11, TP53INP2, TPST1, TRAF1, TRAF3, TREML1, TRIM36, TRIP10, TRPA1, TSLP, TSPOAP1, TTL, TTLL4, TUBB2A, TWF1, TWSG1, TXNRD1, UAP1, UBA3, UBE2E2, UGCG, ULBP2, UNKL, UPB1, USP12, USP13, UST, UXS1, VAPA, VCAM1, VEGFD, VMP1, VSNL1, WDR62, WTAP, WWC3, XRCC5, YRDC, ZBTB10, ZBTB46, ZBTB7A, ZC3H12A, ZC3H12C, ZCCHC2, ZCCHC24, ZFAND3, ZFYVE16, ZMIZ1, ZNF140, ZNF33A, ZNF366, ZNF407, ZNF609, ZNF638, ZNF697, ZNFX1
